Paper: PMC10319416
Gene lists read by software from the paper's tables and supplementary files (Rummagene). Names were converted to human gene symbols, whatever the organism studied; row order is not kept.

Column: DataSheet_1.xlsx-Table_2-Table_2_1021_Panel_gene_list
Caption: assay in Geneplus-Beijing Co. Ltd. (Beijing, China) between March 2016 and April 2022 ( **Supplementary Table 4**)  Click here for additional data file
Genes (1014): SH3PXD2A PC STAT1 MDC1 NRAS TCF12 ESR1 CYP2D6 ACIN1 SUCLG2 BRD2 DOCK7 ITGB3 BCL2A1 LATS1 ZFP36L1 NTRK3 CDKN1A PTPN2 MSN RAD50 HOXD13 MEN1 IFNG CDKN2C CACNA1E SMO HLF FANCG CSF1 HSPD1 FZD1 JUN IRS2 GALNT12 DEK SFPQ VHL PLXNB2 H3-3B TNFSF11 PAK3 H2BC12 DUSP22 PIK3CG DIS3L2 ETV5 TPR ATM H2AC11 EGFR E2F3 ROBO2 PER1 ASPM FOXA1 ARAF HNF1A NUP98 HOXA3 WRN INPP4A ALB CCT5 CHEK2 SRGAP3 ADAM29 ARID1B POM121 ACVR1B FLT3 SOS1 H4C9 LRTM3 EPHA7 RELN MAPK3 FOXO3 APEX1 PTPRK PTPRU CCNB3 PAX3 AURKB FGFR4 FBXW7 GLI3 NF1 CDKN1B CTCF CHEK1 PRDM1 NCSTN TENT5C IRF6 NFKBIA THBS2 MTOR KEAP1 ABCA13 PIK3CA TNN AKT1 ERG CTNNA1 PLAG1 RAD52 EEF1A1 CASP8 MUC5B OPCML OR4C6 RB1 KEL KALRN PTCH2 MTRR AXIN2 ERBB2 BRINP3 PLXNA1 PDE4DIP CBR3 AXIN1 TEC H3-3A PKHD1 CSF1R HGF MS4A1 TCF4 ANK3 BARD1 ZNF804B OMD EPHB6 RHOH GSK3B KDM6A IGF1R IRS1 HLA-C POLE SLX4 SDHD ERBIN CD74 MSR1 RAD51 IGF2 SNCAIP MNX1 PREX2 H3C11 ERCC3 ITSN1 NCF4 ASCL4 ACTG2 GLB1L3 BRWD1 DNMT3B EPHA2 CDH1 SUCLG1 ETV6 BCL2L11 PIK3R1 U2AF1 LRRC7 DLC1 PIK3C2B MLH1 ACACA MYH14 CIC RSPO3 CNTNAP1 PRRX1 DYSF TMPRSS2 PTGS1 TCF3 STAT3 LZTS1 MTHFR TAF15 LRP5 SPSB4 CDK6 POM121L12 CTLA4 IL6ST ASXL1 BCAS1 CEBPA NR2F2 KMT2A SLC67A1 SRGAP1 FAT1 MAF SRSF7 MAP2K2 ACVRL1 RFC1 SULT1A1 ELMO1 WWOX HNRNPDL CSF3R BAP1 ARID2 PCK1 NBN CASP1 ZNF217 H1-2 LSMEM1 RHEB RSPO2 TBX15 SOX17 ERBB4 RINT1 EWSR1 PRKCI NCF2 EIF4A2 PALB2 PCSK6 GRM3 GFRAL FOXQ1 WASF3 RBL1 CLSPN C3orf70 TXNIP NOTCH2 ABL1 ASTN1 SYNE1 RPS6KB1 CYBA BCL11B CDK8 TJP1 PLCG1 ABCC11 GATA3 PKD1L2 ROBO1 AFF2 PSIP1 CHFR JARID2 KLF4 LRP1B RAD51C CDKN2B TP53 EP300 PABPC1 LRP2 HSP90AB1 PSMB5 IL21R CD274 H3C10 TLL2 CARD11 MSH6 TGFBR1 DMD MMP2 MRTFA TRPC5 PIM1 OR4A15 BAZ2B H3C2 OR5L2 YY1AP1 SMARCE1 SMARCB1 ZNF750 C8orf34 SRC CHN1 NUP107 COL2A1 ELF1 ELN SH2B3 TRIM24 NCOA3 HDAC9 GPX1 ELAC2 COL1A1 ID3 ABCB1 SEMA3A ZIC3 TSHZ2 NKX2-1 CYP1B1 DOCK2 BMPR1A FOXA2 CILK1 PRKN TMEM132D FAS MUTYH CDK4 ARID1A GIGYF1 ANKRD30B SETD2 SMC1A RAB35 FOXL2 RECQL4 PGR PTPRB EMSY ERCC2 OR11G2 KDR SLC22A3 UPF3B GRIN2A TOP1 SDC4 CAMTA1 PDGFRB HSPA8 PIK3R2 KRAS GUSB CBR1 FANCL LAMA2 ATP2B3 GPC3 CDH18 USH2A SOX10 NDUFA13 SYK LGALS8 NTRK2 USP6 SDHC REL PRKAA1 LRRK2 SPRR3 NF2 WSCD2 CUL3 NTRK1 BRD4 FGF12 DHX35 PAX7 BPTF FOXP1 CREBBP MGA CRNKL1 RARA FCGR3A MPL INHBA PSG2 DRGX BCL11A H2AC17 FAP MCM3 GSTM5 CDK13 XPC FRMPD4 DNMT1 CTNNA2 H3C7 XIAP SI FGF3 MAML3 YAP1 CPS1 TP73 CDH11 OR2T4 MMP11 MEF2B HOXA11 XPO1 MST1R RANBP2 MYO3A TOP2A ASH1L BRD3 EGFL7 SMARCD1 HMCN1 FGF6 SDHA C1S JAK2 BCL9 DDR1 AMER1 ADCY1 ANKRD11 CHD4 ATP11B STAG2 TRAF7 ABRAXAS1 FAT3 TBX22 ROCK1 PTPN11 PRKDC FLT4 H3C4 TBL1XR1 EPS15 PRF1 ERCC5 ADGRA2 BCL10 EPAS1 EPCAM WIPF1 NUMA1 DTX1 NCOA4 KCNJ5 ABCC1 RYR1 SLC34A2 SETDB1 CCNE1 PMS1 PTGS2 RPGR FLNC EPHA4 MCL1 GNA11 GPS2 IKZF3 IFITM3 FAT4 CRLF2 POLQ SLC22A2 NUP93 EPHB1 TAL1 FCRL4 RAD21 KAT6B SERPINB3 SEC31A WT1 DAXX ZMAT3 CYLD FGF10 APC NOTCH4 PTEN NLRC3 NOD1 G3BP1 ZBTB16 DCC H1-3 PRKAR1A PPP6C ERBB3 KIT AHNAK RPS6KB2 MIB1 EIF4G3 CDC73 HDAC4 BRSK1 TRIO KMT2C BUB1 FH ZFP36L2 EML4 FANCC RGS3 SHH ERCC4 B2M ANGPT1 SLIT2 CUX1 MSH2 POT1 CHD1 SGK1 TTF1 CYP3A4 SLCO1B3 ZFPM2 CDKN2A ACTG1 CALR NOTCH1 RYR2 BLM SMAD2 PDK1 DNAH6 ARFGEF2 BCORL1 KNSTRN COL26A1 IDH2 MITF GNAS HCLS1 TLE1 ARHGAP35 BBS9 NCK1 APOBEC3B TSC2 EGR3 IKZF1 ARID4B NSD1 PAG1 KLK1 EIF1AX IRF4 PTPRS IGF2R VEZF1 FANCM FCGR1A AFF3 MLLT3 MYH11 COL5A2 CHD9 CHI3L1 USP8 HECW1 ROS1 BNC2 RICTOR SBDS HRAS H2BC17 BRIP1 ABL2 H3C8 FGF19 CXCR4 INPPL1 TLR4 BCL2L1 ECT2L ICOSLG NR1I2 COPS2 TSHZ3 HSPH1 SRSF2 PLCB1 OR6F1 PRKCB SOX9 BTLA RXRA ZC3H11A MDM2 EPHB2 PBRM1 IL6 AR G3BP2 MAP2K1 MCC FUBP1 FYN EPPK1 GLI1 PDCD1 TRIM58 PTCH1 OGDH TSHR VIM AKT3 LATS2 KRTAP5-5 HSP90AA1 STK11 BCL2 MIOS WWP2 RASGRP1 PDGFRA DDX3X MEF2C RAD51D ADAMTS5 BIRC3 CD5L JAK3 FGF23 ELOC SF3B1 NFE2L2 LIFR TET1 PIK3C2A DNM2 TAF1 TRRAP PARP1 SF1 IGLL5 XRCC2 RAD54B SPTA1 NUP210 CYP2C8 HOXC13 ATIC SYNCRIP GATA1 CSMD1 MAD1L1 NTHL1 XRCC3 TYR FAM131B KIF5B MYC EIF2AK3 PTPN13 KDM2B TYMS IKBKE P2RY8 CD33 CYP1A1 MAGI2 FANCA SLIT1 SPOP NCAM2 AXL RECQL TUSC3 BRCA2 PLK1 PRX TCL1A LYN SETBP1 RUNX1T1 MYD88 FGF14 POLD1 SLC16A1 PCDH18 SDHAF2 MAML2 HLA-B MED12 GKN2 DNMT3A NCOR1 TENM3 KCNQ2 TLX3 STAG1 ZNF638 HSD3B1 EZR CSMD3 PPP1R17 FAT2 NRG1 VTCN1 AKT2 CHD1L ARNT ANKRD30A CRKL NPM1 CHD8 H2AC16 H3-5 CTNND1 NRP2 TP63 PLCG2 FNDC4 GAB2 H2BC11 GNG2 FLCN SMC1B INSR FCGR2B TAF1L MAP3K13 ADGRL2 AMOT CCT3 CD22 ETS1 NQO1 H2AC6 NCOR2 TGFBR2 NAP1L1 BCL6 KDM5A CSNK1A1 PASK CBL HOXA9 TNFAIP3 FOXO1 PMS2 MSH4 ASMTL CCND3 ACVR2A FANCF MACF1 COL5A1 FMN2 NSD3 MYH9 MNDA SLC1A2 TPM3 FLT1 CBLB RNASEL FGF4 RAC2 SCUBE2 CYP3A5 IL1RAPL1 NSD2 TUBA3C H2BC5 ING1 RASA1 IL7R TNFRSF14 UMPS BBC3 TERT GNAQ MAP3K1 MAPK1 SMAD4 NOTCH3 F8 SPEN CLP1 GLI2 MYCN ATR CYP19A1 ATP1A1 LPP FGFR2 RBM10 NKX3-1 SMAD3 GMPS PDCD1LG2 PAX5 FGFR1 SEMA6A L3MBTL1 EPHA5 CCND1 FCGR2A RET TMEM127 SRD5A2 KLHL6 CNTNAP5 MLH3 MN1 GNA13 H1-4 NUTM1 SUFU LRP6 NOS3 FN1 CCNA1 TSC1 LEF1 BMPR2 ABCC2 CBFB PDGFB EME2 XRCC1 SLC22A16 UBE2D2 TCF7L2 RUNX2 RAC1 DNAJB1 TRAF2 SMARCA4 HCN1 RAF1 TFDP2 ITK RAD51B BCL3 ARID5B MAP2K4 DIAPH1 DHX9 CNTN5 PIK3C3 WWP1 BRAF CLDN18 PABPC3 BCOR KAT6A COL5A3 PCSK7 EPHA1 SGCZ SOCS1 FANCD2 WNT5A HNF1B TFDP1 PNRC1 TET2 MRE11 PDILT CCT6B ABCG2 HDAC1 EPC1 PIK3C2G AFF1 CNOT4 ASXL2 PAK1 PPP2R1A EBF1 ESR2 WDTC1 GABRA6 MYOD1 IDH1 LCP1 HEY1 EPHA3 PPM1D CRTC1 CADM2 POU2AF1 AKAP9 FAM135B CYP2A13 C1QA IKZF2 MAX NFE2L3 JAK1 DOT1L OBSCN EXT2 IRF2 KDM5C ATP12A EED ROBO3 NFATC4 PRDM16 ARHGAP29 CCND2 PSMB1 DDR2 BTK PHF1 PTPRT HOXA13 ERRFI1 H3C3 NRXN1 CDH23 SOX2 FUS MET ACTB TP53BP1 EPOR WNK1 CSNK1G3 BRCA1 TBX3 PHF6 ERCC1 UBR5 RAD54L GRB7 ARAP3 FGFR3 P4HB FASLG ETV1 RPTOR HLA-A LRP4 NTM DICER1 FXR1 ELF3 TFE3 SUZ12 RIT1 SDHB RHOA IFNGR1 CASQ2 RUNX1 SERPINA7 ZNF521 ATRX ARFGEF1 CIITA AURKA FLI1 EPHB4 VEGFA NR4A2 ZNF384 SOD2 EZH2 CDK12 SH2D1A EXT1 UGT1A1 CLTC CHD6 PIK3CB CNTN1 PTPRO MSH3 DPYD H3-4 RNF43 MECOM GSTP1 MDM4 IMPG1 PDCD11 CTNNB1 NAV3 SNX29 SNTG1 SERPINB4 SEMA3E BCR ALK IL10 HOXD11 HOXB13 AGO3 CDA IGF1 DDX5 TUBB3 SVEP1 MYCL WDR90 FLG RHOT1 CNOT3 SIN3A FANCE INPP4B PTPRD GATA2 SF3A1 EIF3A
